Paper: PMC5563063
Source: Rummagene, which extracts columns of genes from supplementary tables. Genes are given as human symbols even where the study used another organism, and not in the table's order.

Column: 12859_2017_Article_1784.nxml--Abbr
Caption: a high quality reference genome and real Illumina data are publicly available (see Table **2**)  Real datasets used for the evaluation of EC toolsD1D2D3D4D5D6D7D8
Genes (5): DIO2, ACKR2, MAB21L3, DIO3, UBA7
